Paper: PMC6532884
Source: Rummagene, which extracts columns of genes from supplementary tables. Genes are given as human symbols even where the study used another organism, and not in the table's order.

Column: pone.0217027.s002.xlsx-Sheet1-Unnamed_1
Caption: proteoglycans in cancer, neurotrophin signaling pathway, small cell lung cancer etc. (also see supplementary **S2 Table**)  KEGG (whole) Pathways for 210 genes for Colon cancer data set.(XLSX)  Click here for additional data file
Genes (17): ACTB AKT1 ATF4 BCL2L1 CALR CANX CTSB EIF4G1 HLA-DRA HLA-DRB3 HSPG2 IQGAP1 LAMB2 MMP2 NFKBIA NGFR RHOA

Column: pone.0217027.s001.xlsx-Sheet1-Unnamed_1
Caption: viral process, multi-organism cellular process, regulation of cellular amide metabolic process etc. (see supplementary **S1 Table**)  GO biological process categories for 210 genes for Colon cancer data set.(XLSX)  Click here for additional data file
Genes (42): ACTB AKT1 APOE APP ATF4 BCL2L1 CALR CAPG CD81 CFL1 CSRP1 CTSB EBI3 EEF2 EIF4G1 HLA-DRA HLA-DRB3 IFITM2 IGLL1 IQGAP1 ITPKB LAMB2 LASP1 LGALS3 MAG MMP2 NFKBIA NME2 NPM1 P4HB PGAM1 PRDX6 PSMB6 PSMC5 RHOA RPS29 RPS9 TAGLN2 TPM1 VASP YBX1 ZFP36L1
